Paper: PMC12164185
Gene lists read by software from the paper's tables and supplementary files (Rummagene). Names were converted to human gene symbols, whatever the organism studied; row order is not kept.

Column: main.nxml-Table_1-Target
Genes (36): ACTB ARNT BCL2 CASP3 CASP8 CAT CXCL8 CYP1A1 CYP1A2 CYP1B1 FADD FAS FOS GAPDH GPX2 GPX7 GSTA2 HMOX1 HSF1 HSF4 HSPA1A HSPD1 IL1B IL6 IRF3 JUN LITAF MAPK9 MT-CO2 NQO1 SERPINH1 SOD1 TGFB1 TICAM1 TLR3 TLR4

Column: main.nxml-Table_5-Unnamed_0
Genes (8): CAT GPX2 GPX7 GSTA2 HMOX1 KEAP1 NQO1 SOD1

Column: main.nxml-Table_6-Unnamed_0
Genes (12): CXCL8 IL1B IL6 IRF3 LITAF MT-CO2 MYD88 NFKB1 TGFB1 TICAM1 TLR3 TLR4

Column: main.nxml-Table_7-Unnamed_0
Genes (8): BCL2 CASP3 CASP8 CHUK FADD FAS FOS JUN
